Paper: PMC10847597
Source: Rummagene, which extracts columns of genes from supplementary tables. Genes are given as human symbols even where the study used another organism, and not in the table's order.

Column: Table2.DOCX-0-F2R; Table2.DOCX-1-F2R
Genes (11): F2R, F3, MMP9, PTGS2, MMP3, GAPDH, NOS2, MMP2, MMP13, IL17A, IL6

Column: Table2.DOCX-14-Independent_Variable; Table2.DOCX-16-Independent_Variable
Genes (11): F2R, MMP1, MMP9, MMP2, IL6, MMP3, NOS2, MMP13, IL17A, F3, PTGS2

Column: Table1.XLSX-Sheet1-Unnamed_8
Genes (505): CES2, STAT6, CYP51A1, CHRM4, HDAC10, RORC, PFKFB3, PARP2, CA13, TTL, PRKACA, G6PD, TRPM8, FBP1, SLC5A2, PDE4D, HSD11B1, HTR5A, NTRK1, SIRT3, DNM1, CASP1, KDM5B, PTPRC, MAPK3, CLK4, EPHB4, PIM1, ACACA, GRM5, CSNK2A2, PRKCD, TGM1, PTK2B, SLC6A2, CTSB, PKN2, PTGS1, ADAMTS4, NAAA, SERPINE1, PGF, PIK3CA, MAOB, ABCC1, AHCY, TK1, DHFR, PRSS1, RBP4, HIF1A, CALCA, DRD5, NPBWR1, GPR119, MMP9, CHRNA7, STK17A, DRD1, SELE, DRD3, BRD4, BDKRB1, NQO2, XDH, CHUK, AKR1B1, PDE5A, DCK, DUSP3, PBK, CHEK2, SLC6A3, AVPR1A, CYP17A1, PLK1, CACNA2D1, PIM3, TBK1, ADAM17, GBA2, ACVRL1, CCR1, AR, FDFT1, FAAH, DPP7, RPS6KA3, SRC, MAPK9, F2, GRK1, AKT2, VCAM1, S1PR1, CYP2D6, ENPP2, PRKCQ, SERPINA6, MCHR1, AURKA, PLCG1, MAPKAPK2, TOP2A, TDP2, ERAP2, CDC7, IDO1, CHRM2, FKBP1A, HDAC8, LNPEP, GSK3B, CYBB, AKT1, PIK3CB, PTGS2, SLC10A2, TERT, PPP5C, MAPK14, SLC47A2, MPO, ICAM1, UGT2B7, CMA1, HDAC2, KHK, CDK4, GRIA2, CRHR1, OPRD1, ROCK2, IRAK4, PGK1, PIM2, CHRM3, CA9, CA6, CASP7, ESR1, ATAD2, RGS4, P2RX7, PDGFRA, CYP11B1, ADORA2A, PTGER3, SLC5A1, EPHX1, ROCK1, ADRA2C, TLR9, CYP26A1, IKBKB, STS, SCN9A, IKBKE, DPP4, CHEK1, ALK, SHBG, PPARD, FLT3, PYGL, FAP, EZH2, GYS1, LCK, PLAU, ITK, SOAT2, CDK9, CAMK2D, DHODH, CSNK1D, TBXAS1, VDR, NOX4, MAPK10, HTR1B, BTK, PDE7A, PNP, MET, PRMT1, DRD4, MKNK1, RPS6KB1, PDE4C, RAF1, HTR1D, BMP1, AGTR1, MCL1, IGF1R, MAP2K1, GLI1, MMP13, NQO1, TACR1, CA5A, PLA2G2A, TYR, BCHE, ALOX5, PDE4A, PDGFRB, NFE2L2, GRK5, PIK3CD, ERAP1, SLC47A1, PDE7B, QDPR, HPRT1, LRRK2, ASAH1, PDE3A, GPR84, ACP3, CA1, MERTK, CDC25B, HRH2, LIMK2, PLK4, JAK2, ACHE, ALOX15, PLAT, PRKD1, AKT3, HSD11B2, BRD2, KDR, SHH, TRPV1, STAT3, TNK2, NR1H3, HMGCR, FASN, PDE1C, BACE1, SMO, ERBB2, BAZ2B, PDE8B, CFTR, CACNA1G, PTGER2, TTK, MMP2, PLEC, EDNRA, CA4, GABRA5, HDAC1, MTAP, BRAF, JAK1, P2RX4, CASP3, PTGES, ABL1, METAP2, GLO1, DPP9, VEGFA, SLC8A1, GUSB, UTS2R, NOS2, TNNI3K, EPHX2, ADRB2, CXCR2, IDH1, PRKCA, MAPK13, PPARA, CYP11B2, BRD9, BDKRB2, CDK1, SLC22A12, TRPA1, NOX1, MAP3K12, DYRK1A, KDM4C, BACE2, CALCRL, PDE11A, SENP2, CDC25A, PARP1, SIRT1, NUDT1, EEF2K, TGM3, PKN1, HDAC6, SYK, ADORA3, CYP2C19, CES1, CA14, PTAFR, KDM4D, GRM4, MMP10, PRKCH, PRKCE, RPS6KA2, GNRHR, PRKDC, ACACB, TNKS, ADRA1A, BAZ2A, ADRB1, GCK, NPC1L1, CDK8, DAGLA, KCNK9, PREP, GRM2, PRF1, FFAR1, CLK3, MELK, SREBF2, CLK1, SLC6A9, SCN4A, KCNJ1, PTPN1, HTR3A, MALT1, HTR2B, PPARG, CDK2, PRKCB, PHLPP2, HTR7, F2R, HSP90AA1, CYP19A1, ADORA1, PRCP, APP, CLK2, HSD17B2, MAPK1, HTR1A, SIRT2, HCAR2, PTP4A3, DYRK1B, CCR3, TOP1, PTGER1, HTR2C, SPHK2, NPY1R, LTA4H, KIF11, NAMPT, CA7, FGFR1, HPGD, LIPG, MAOA, MMP8, TNFRSF1A, SENP1, PTPN6, HDAC3, NR1I3, PTK2, STK17B, MTOR, MGLL, PLK2, DHCR7, ALPL, ADORA2B, HCK, TAAR1, PLK3, OPRM1, SLC6A4, GBA1, EP300, PDE3B, SIGMAR1, CDC42, CSF1R, KCNK3, BIRC2, TH, ADRA1D, TGM2, DPP8, PDE2A, SOAT1, ADRA2A, ATM, MKNK2, PGR, PORCN, PLA2G4A, NPY5R, ADRA1B, EGFR, IMPDH2, MMP1, MMP3, POLB, PIK3CG, SQLE, CTSL, MDM2, ALDH2, HCRTR2, CPT1A, CHRM1, PDE9A, NOS1, HRH1, CCR5, KDM5C, TGFBR1, CCKBR, KIT, LIMK1, JAK3, ATR, PLA2G7, HCRTR1, HTR1F, CNR1, ADCY1, PDE4B, TSPO, INSR, CNR2, SCD, ESR2, BCL2L1, KDM4A, SLC27A1, F3, PTPRCAP, KCNA5, MAPK11, PDE10A, ADK, PI4KA, PRMT8, TRPV3, AURKB, DRD2, DDOST, WEE1, DUSP1, DGAT1, SPHK1, KDM5A, CA5B, NR3C1, FLT4, CA2, BCAT2, NR1H2, CTSV, KCNH2, RORA, MAPK8, PI4KB, SCN10A, OGT, GLRA1, HTR2A, KLKB1, ADRA2B, HRH4, PTPN11, CSNK1A1, CSNK2A1, HSP90AB1, PRMT6, PDPK1, GLI2, HSD17B1, KDM4E, TYK2, PKM, HTR6, UGCG, F10, PDK1
